Gene lists read by software from the paper's tables and supplementary files (Rummagene). Names were converted to human gene symbols, whatever the organism studied; row order is not kept.

Genes (404): TSSK2 NME2 CSNK1G3 PASK CAMK2G DDR1 MAP3K5 MAPK13 MASTL GRK5 MAPK10 ULK4 TAOK1 NEK3 TRIB3 EEF2K AXL ROS1 DMPK TRIB1 PRKCA TAOK3 PNCK MAP3K12 GUCY2F ACVR2A MARK3 ABL1 STK31 MAST2 CDK4 EPHB3 EPHA3 FRK CHEK1 ROCK1 AURKC ANKK1 VRK2 STK33 STK40 NUAK2 ROR2 NEK5 SGK2 AMHR2 MAST1 AKT3 DAPK3 PRKACG BUB1B LYN MAP3K9 NUAK1 TSSK1B HIPK2 RAF1 PTK2B STK3 PAK5 PDK2 PKMYT1 PRKX BRD2 PRKCE CERT1 CDK10 PAK4 GASK1A BRSK2 ROCK2 SPEG PTK2 MATK MYO3B MAPK6 MYLK3 CASK MAPK9 RIOK1 ADCK2 MAST3 MAP3K13 EPHA1 RIOK2 PRKD3 EIF2AK3 PRKACA GASK1B PLK2 MAP3K8 NIM1K BMPR1A ERBB4 NEK6 SCYL2 MAP2K2 RPS6KA4 PHKG1 TYK2 PRKG2 SNRK MAP2K6 PDK1 PLK1 AKT2 CDK8 LATS2 MAP2K3 MARK2 CDC7 CILK1 MAP4K5 TESK2 COQ8A PXK MAP3K6 PRKCZ MARK4 IGF1R WHR1 GRK1 STK32B PDGFRB NEK9 BCKDK CHEK2 DSTYK EPHA2 CAMKV RPS6KA1 EPHB4 FGFR1 PRP4K PKN2 ACVR1C PRKAA2 FAM20B MOK RIOK3 MELK DYRK4 MAP4K3 MUSK STK16 PDK3 DYRK2 EPHB1 STRADA GRK3 NME6 CSNK2A2 RIPK1 MAPKAPK3 TTBK1 MKNK1 CAMKK2 NEK2 MAP4K2 MAP3K3 PRKD1 VRK1 CSNK1G2 KSR2 EIF2AK4 CDC42BPB CDK2 OXSR1 SLK MAST4 PLK4 MAP3K4 FER PRKCG BRD4 HIPK3 NME3 HIPK1 FGR CDC42BPA GTF2F1 MAK ACVR1B FAM20A TBCK PTK7 STK17B ULK2 TRIM24 DDR2 SIK2 ARAF MAPK4 PIM2 AURKA KIT HASPIN CSK MAP2K4 DCLK3 MAP3K1 STK10 PIM1 STK32A CDK9 PAK3 BRD3 CHUK CDK15 MAPK12 MINK1 BUB1 CLK1 CAMK1 CDK12 TGFBR1 PRKCH LATS1 NME5 ACVR2B PINK1 CSNK2A1 SIK1 MKNK2 MAPKAPK2 AKT1 PEAK1 CDKL5 GRK6 PSKH2 MAPKAPK5 PAN3 SRPK3 EIF2AK2 FYN ABR CAMK2A RET TTBK2 EPHB6 SBK2 ROR1 LIMK2 CDK14 CAMK2B TRIB2 FGFR2 TP53RK ATM ERN1 MAP3K14 CDK19 JAK1 BRDT CSNK1A1 RIPK3 PRKAA1 NME7 TRRAP CDK7 RPS6KB1 EIF2AK1 CDK16 PDGFRA CDK3 NLK INSRR STK26 MAPK8 ILK GSK3B TNIK MAP2K1 DCLK1 PAK6 ATR MST1R BRAF RPS6KA3 CAMK4 CDK1 CDK20 MAP3K15 GUCY2C DAPK2 TAOK2 BCR SIK3 STK38 RIPK2 PRKG1 BLVRA MAP4K4 NEK11 CDK17 SRPK2 KSR1 CSNK1G1 CIT ABL2 KALRN SMG1 POMK TLK2 SCYL1 TBK1 STRADB PRKCI MTOR RPS6KB2 TRIM28 LCK DCLK2 GRK2 SCYL3 MAPK11 PKN3 EPHA10 ALPK2 BMP2K TSSK6 PRKACB MAP4K1 PTK6 GRK4 EPHA8 TTK CLK3 MAPK1 MAP2K5 STK38L PDIK1L JAK2 STK32C IKBKB ULK3 MAP3K20 MET PDPK1 BRSK1 SBK1 VRK3 CDKL3 PDK4 MARK1 CDK6 RIPK4 GSK3A STK17A FES RPS6KA6 PBK ERBB3 PRKCB WEE1 CSNK1A1L CAMK2D SGK1 STK24 CAMK1D SGK3 CDC42BPG RYK NEK4 ADCK1 EPHA5 ACVRL1 DYRK1A TYRO3 ULK1 FGFR3 STKLD1 CDK18 DYRK3 MAP3K2 EGFR BMPR1B MAP3K11 FASTK CDK5 PIK3R4 MAPK15 INSR MAP3K10 AURKB PAK2 LRRK1 STK36 STK4 EPHA6 TNNI3K NEK7 GRK7 TAF1 IKBKE NME1 GAK MAP2K7 LMTK2 PRKD2 UHMK1 NME4 ERBB2 PKN1
Column: 41388_2018_249_MOESM2_ESM.xlsx-Sheet1-kinase_library_screening_via_Gli_reporter
Caption: To identify kinases that may participate in the regulation of GLI**1**  Supplemtary table 1

Paper: PMC6041257
